Gene lists read by software from the paper's tables and supplementary files (Rummagene). Names were converted to human gene symbols, whatever the organism studied; row order is not kept.

Genes (588): A2M ABL1 ABL2 ABLIM3 ACADL ACADM ACOX2 ACOX3 ACP1 ACSL6 ACTB ACTG1 ACTN1 ACTN4 ACVR1 ACVR2A ACVR2B ADAM17 ADCY7 ADORA2B ADRA1B ADRB2 ADRB3 AFDN AGA AGPS AGTR1 AKT1 AKT2 AKT3 ANAPC5 AP1B1 AP1G1 AP1M1 AP1M2 AP2A1 AP2B1 AP2M1 AP3B1 AP3D1 AP3S1 AP4M1 APC ARAF ARF6 ARFGAP1 ARHGDIA ARHGDIB ARHGEF7 ARRB1 ARRB2 ARSB ASAH1 ATF2 ATM ATP1A1 ATP1A3 ATP2A3 ATP2B4 ATP6V0A1 ATP6V0A2 ATP6V0A4 ATP6V0B ATP6V0C ATP6V0D1 ATP6V1A ATP6V1B2 ATP6V1C1 ATP6V1C2 ATP6V1D ATP6V1E2 ATP6V1F ATR AURKA AXIN1 AZI2 B2M BAD BAIAP2 BAX BCAR1 BCL10 BCL2L1 BDKRB1 BDKRB2 BIRC2 BIRC3 BLNK BMP4 BMPR1B BMPR2 BTC BTK BUB1 BUB1B C3 CAB39 CACNA1A CACNA1D CALM3 CALR CAMK2A CAMK2B CANX CAPN1 CARD11 CARD8 CASP1 CASP10 CASP3 CASP5 CASP7 CASP9 CAV1 CAV2 CAV3 CBL CBLB CBLC CCL16 CCL17 CCL19 CCL21 CCL22 CCL24 CCL25 CCL5 CCNA2 CCND1 CCND2 CCNE2 CCNH CCR1 CCR3 CCR7 CCR8 CD19 CD209 CD22 CD247 CD28 CD34 CD38 CD3D CD3E CD4 CD40 CD5 CD63 CD7 CD79A CD81 CD86 CD8B CDC14A CDC25A CDC25C CDC27 CDC42 CDC7 CDH1 CDH5 CDK2 CDK4 CDK5 CDKN1A CDKN1B CDKN2C CFL2 CFLAR CHEK1 CHEK2 CHMP2A CHMP4B CHMP4C CHMP6 CHRM1 CHRM3 CLDN3 CLTC CLTCL1 CNTFR COL1A1 COL1A2 COL5A1 CRB3 CREB1 CREB3 CREBBP CRHR1 CRK CRKL CSF1R CSF2 CSF2RB CSNK1A1 CSNK1D CSNK1E CSNK1G1 CSNK2A2 CTNNB1 CTSA CTSB CTSD CTSG CTSL CUL1 CX3CL1 CXCL1 CXCL10 CXCL13 CXCL3 CXCL6 CXCL8 CXCR4 CXCR6 CYC1 CYLD CYP4A11 DAAM1 DAB2 DAPP1 DCN DDIT3 DDO DGKA DGKD DGKZ DLG1 DLL4 DNM1 DPYSL2 DRD1 DRD2 DVL2 DVL3 E2F1 ECSIT EDNRA EEA1 EFNB2 EGF EHD1 EHHADH ELK1 ENAH EP300 EPB41L2 EPB41L3 EPHA1 EPHA3 EPHA6 EPHA7 EPHB1 EPHB2 EPHB3 EPN1 EPN2 EPOR ERBB2 ERBB3 ERBB4 ETS1 EXOC3 F10 F11 F13A1 F2 F2R F7 F8 F9 FADD FARP2 FASN FCGR2A FER FES FGA FGB FGF12 FGF13 FGF2 FGFR1 FGFR2 FGFR3 FGG FGR FLNB FLNC FLT1 FLT4 FN1 FOS FRS2 FYN FZR1 GAB1 GADD45B GADD45G GALNS GBA1 GGA1 GGA2 GGA3 GHR GIT1 GLB1 GNA11 GNA12 GNA13 GNAI1 GNAI2 GNAO1 GNB2 GNB3 GNB5 GNG11 GNG2 GNRHR GNS GP1BA GRIA1 GRIN1 GRIN2B GRK2 GRK4 GRK7 GRM5 GSK3B GSTK1 GZMB HCK HCLS1 HES1 HEXA HGF HGS HIF1A HK2 HRAS HSD17B4 HSP90AA1 HSPA4 HSPA8 HTR2B HTR2C HTR6 ID2 IGF1R IGF2R IKBKB IKBKE IKBKG IL12A IL12RB1 IL13 IL15 IL18 IL1A IL1R1 IL1R2 IL1RAP IL2 IL2RB IL6ST IL7R ILK INPPL1 IQGAP1 IRAK1 IRAK3 IRF3 IRF7 IRS1 ITCH ITGA11 ITGA3 ITGA5 ITGA6 ITGA9 ITGAL ITGAV ITGB1 ITGB2 ITGB3 ITGB4 ITGB5 JAG1 JAK1 JAK2 JAK3 JUND KDR KIT KLKB1 KNG1 KRAS LAMA3 LAMA5 LAMB1 LCK LCP2 LHB LIPE LNPEP LTBR LYN MALT1 MAP2K1 MAP2K4 MAP2K5 MAP2K6 MAP3K1 MAP3K11 MAP3K12 MAP3K2 MAP3K3 MAP3K5 MAP3K7 MAP3K8 MAP4K1 MAP4K2 MAP4K3 MAP4K4 MAPK12 MAPK13 MAPK14 MAPK3 MAPK7 MAPK8IP3 MAPKAPK5 MAPT MAX MCM5 MCM7 MDM2 MET MKNK1 MMP9 MS4A2 MYC MYD88 NCK1 NEDD4 NEDD4L NFKB1 NFKB2 NFKBIA NFKBIE NGFR NKD1 NLK NOS1 NOS3 NOTCH2 NR4A1 NTRK1 NTRK2 P2RX4 PAK1 PARD6A PATJ PDGFRB PDPK1 PECAM1 PEX10 PEX12 PEX5 PEX6 PF4 PI4KB PIAS1 PIK3C2B PIK3CA PIK3CB PIK3R1 PIK3R2 PIN1 PIP5K1A PIP5K1B PIP5K1C PLAT PLAUR PLCB3 PLCG1 PLCG2 PLD2 PLG PML POLR1D POLR2H POLR3D PPARA PPARGC1A PPM1A PPM1B PPP1CA PPP1R12A PPP2CB PPP2R1A PPP3CA PRKAA1 PRKAA2 PRKAB2 PRKACA PRKAR1B PRKCD PRKCG PRKCH PRKCQ PRKCZ PRKDC PRKG1 PROS1 PSEN1 PSTPIP1 PTAFR PTGER1 PTK2 PTK2B PTPN1 PTPRC PXN RAB11A RAB5A RAC2 RAF1 RAPGEF1 RASA1 RB1 RCHY1 RELA RELB RET RHOQ RIPK2 RIPK3 RNF41 ROBO1 RPS6KA1 RPS6KA3 RPS6KA4 RPS6KA5 RRAS RRAS2 SH3GL1 SH3GLB1 SHC2 SIRPA SLC8A1 SMAD1 SMAD3 SMAD4 SMAD6 SMAD7 SMC3 SMPD1 SMURF1 SMURF2 SOD1 SOS1 SPTAN1 SRC STK11 STX7 TACR1 TANK TAOK3 TBK1 TFDP2 TGFB1 TGFBR1 TICAM1 TNFAIP3 TNFRSF10B TNFRSF11A TNFRSF1A TP53 TRAF2 TRAF6 TUBB4B ULK1 USP8 VEGFA VEGFD VPS28 YWHAE
Column: pcbi.1003814.s006.xls-TableS3aPredictionForActivation-Table_S3_a_Predictions_for_activation
Caption: and 406 for inhibition. The results for all predictions are given in the Supplementary **Table S3**  Predictions for activation and inhibition.(XLS)  Click here for additional data file

Genes (580): ABL2 ACVR1C ACVR2B AKT1 AP1G1 AP1M1 AP1M2 AP2B1 AP2M1 AP3S1 AP4M1 ARF6 ARRB1 ARRB2 ATM ATP1A4 ATP6V0C ATP6V0D1 ATP6V0D2 ATP6V1A ATP6V1B1 ATP6V1B2 ATP6V1C1 ATP6V1C2 ATP6V1D ATP6V1E1 ATP6V1E2 ATP6V1F ATP6V1G1 ATP6V1G3 ATP6V1H ATR AURKA AXIN1 BAIAP2 BCAR1 BCL10 BDKRB1 BIRC2 BIRC3 BMP4 BMP6 BMPR2 CALM3 CAMKK1 CAPN1 CARD9 CASP5 CASP8 CASP9 CAV1 CAV2 CAV3 CBL CBLB CBLC CCL16 CCL19 CCL21 CCL25 CCL5 CCR1 CCR3 CCR7 CCR8 CD14 CD22 CD28 CD3D CD3E CD4 CD40 CD5 CD72 CD79A CD79B CD81 CD86 CD8A CD8B CD9 CDC42 CDH1 CDK2 CDK7 CDKN1A CHMP4B CHMP4C CHMP6 CLTC CNTFR COL1A2 COL5A3 CREBBP CRHR1 CRK CRKL CSNK1A1 CSNK1A1L CSNK2A2 CTNNA1 CTNNB1 CTNNBIP1 CTSC CTSD CTSG CX3CL1 CXCL1 CXCL12 CXCL3 CXCL6 CXCL8 CXCR4 CXCR6 DAPP1 DBF4 DGKH DNM1 DPYSL2 DRD1 DRD2 DVL3 E2F1 E2F3 EEA1 EGF EHD1 EHD2 EHD3 EHHADH EP300 EPB41 EPB41L1 EPB41L2 EPB41L3 EPN1 EPN2 EPOR ERBB2 ERBB3 ERBB4 EXOC4 F13B F2R F8 F9 FGB FGF1 FGF2 FGFR1 FGFR2 FGG FGR FLNB FLNC FLT1 FLT4 FN1 FRS2 FYN GAB2 GBA1 GGA1 GGA3 GHR GIT1 GLB1 GNA11 GNAI2 GNAO1 GNAQ GNAZ GNG11 GNG13 GNG2 GNGT2 GNPAT GNRHR GP1BA GP9 GRAP2 GRIN2B GRK1 GRK5 GRK6 GRM5 GSK3B GUSB GZMB HBEGF HCK HEXB HGF HGS HIF1A HRAS HSD17B4 HSP90AA1 HSPA8 HSPB1 HTR2B HTR2C ID2 IGF1R IGF2R IKBKB IKBKG IL18 IL1B IL1RAP IL2 IL21 IL21R IL2RB IL2RG IL3RA IL4R IL6 IL6ST IL7R ILK INPPL1 INSR INSRR IQGAP1 IRAK1 IRAK4 IRF5 ITCH ITGA2 ITGA4 ITGA5 ITGA9 ITGAM ITGAV ITGB1 ITGB3 ITGB4 ITGB5 ITGB8 ITPKA JAG1 JAK1 JAK2 JAK3 JAM2 JUND KDR KIT KNG1 LAMB1 LAMC1 LAMC2 LAT LCK LCP2 LDLR LEP LHCGR LIF LRP2 LTBR LY96 LYN MAML1 MAP2K1 MAP2K2 MAP2K4 MAP2K6 MAP3K1 MAP3K11 MAP3K12 MAP3K3 MAP3K5 MAP3K6 MAP3K7 MAP3K8 MAP4K1 MAP4K2 MAPK12 MAPK13 MAPK14 MAPK3 MAPK8IP1 MAPK8IP2 MAPK8IP3 MAPKAPK5 MAPT MCM6 MCM7 MDM2 MET MFNG MITF MKNK1 MS4A1 MS4A2 MYC MYD88 MYH10 MYH9 NAGPA NCK1 NCK2 NCOR2 NEDD4 NEDD4L NEU1 NF1 NFKB1 NFKB2 NFKBIA NFKBIE NGFR NLK NLRC4 NOD2 NOS1 NOS3 NOTCH2 NR4A1 NRG1 NTN1 NTRK1 NTRK2 NUMB NUMBL OCRL P2RX7 PAK1 PAK4 PARD6A PATJ PCK2 PDGFA PDGFB PDGFRA PDGFRB PDIA3 PDPK1 PECAM1 PEX12 PEX5 PEX7 PF4 PFN1 PI4K2B PI4KA PIAS2 PIAS4 PIK3C2B PIK3CA PIK3CG PIK3R1 PIK3R2 PIK3R3 PIM1 PIN1 PIP5K1C PIP5KL1 PITX2 PLA2G2A PLA2G4A PLAT PLAU PLAUR PLCG1 PLCG2 PLD1 PLD2 PLG PLK1 PLN PLPP3 PMAIP1 PML POLR1D POLR2H POLR2L POLR3D POLR3G POLR3K PPARA PPARD PPARGC1A PPBP PPID PPM1A PPM1B PPM1D PPP1CA PPP1CC PPP2CA PPP2R1A PPP2R5A PPP2R5B PPP5C PRKAA2 PRKACA PRKACB PRKACG PRKAR2B PRKCD PRKCG PRKCH PRKCI PRKCQ PRKCZ PRKDC PRKG1 PRKX PROS1 PSAP PSEN1 PSEN2 PTAFR PTGER1 PTGIR PTK2 PTK2B PTPN1 PTPN11 PTPN6 PTPN7 PTPRC PTPRF PTPRJ PTPRM PTPRR PXN RAB11FIP3 RAB11FIP5 RAB5A RABEP1 RAC2 RAF1 RAPGEF1 RASA1 RASGRP1 RASGRP3 RB1 RBL2 RBPJ RBSN RCHY1 RDX RELA RELB RET RHOQ RIPK2 RIPK3 RND1 ROCK1 RPS6KA1 RPS6KA2 RPS6KA3 RPS6KA4 RPS6KA5 RRAS2 RUVBL1 RXRG SCIN SCP2 SEC61B SERPINA1 SERPIND1 SERPINE1 SERPING1 SH3GL1 SH3GL3 SH3GLB1 SH3GLB2 SLC2A4 SLC9A1 SMAD1 SMAD3 SMAD4 SMAD6 SMAD7 SMC3 SMPD1 SMURF1 SMURF2 SOCS1 SOCS7 SOD1 SOD2 SOS1 SPI1 SPTAN1 SRC SREBF1 SRF SSX2IP STAM2 STAMBP STAT1 STAT3 STAT5A STAT5B STAT6 STEAP3 STK11 STK3 STK4 SYK SYNJ2 TACR1 TANK TAOK1 TAOK2 TBK1 TBXA2R TCF7L2 TCIRG1 TEC TGFA TGFB1 TGFBR1 TGFBR2 THBS1 THOP1 TIAM1 TICAM1 TJP1 TLN1 TLR2 TLR3 TNC TNFAIP3 TNFRSF10A TNFRSF1A TNFSF10 TP53 TRADD TRAF2 TRAF3 TRAF6 TRHR TRIP6 TSC1 TSG101 TUBA1B TUBA4A TUBB TUBB4B TXK TYK2 ULK2 UQCRB UQCRC1 UQCRFS1 UQCRH USP8 VAMP3 VASP VAV2 VCAM1 VCL VEGFA VEGFB VEGFC VPS37C VPS4A VTN VWF WASF1 WASL WNT4 WWP1 XDH YES1 YWHAE YWHAG YWHAH YWHAQ ZAP70 ZFYVE16 ZYX
Column: pcbi.1003814.s006.xls-TableS3aPredictionForActivation-Unnamed_1
Caption: and 406 for inhibition. The results for all predictions are given in the Supplementary **Table S3**  Predictions for activation and inhibition.(XLS)  Click here for additional data file

Genes (256): A2M ABL1 ACACA ACOX1 ACTG1 ACVR1C ACVR2B ADORA2B AGTR1 AKT1 AKT2 AMPH AP2A1 AP2M1 ARAF ARRB1 ATP1A1 ATP1A3 ATP2A1 ATP6V0A1 ATP6V0B ATP6V0E1 ATP6V1A ATP6V1B1 ATP6V1C1 ATP6V1C2 ATP6V1E2 AURKA AXIN1 BAX BCAR1 BCL2L1 BDKRB2 BIRC2 BMPR1B BTK BUB1 BUB1B C1QA C1S C3 CACNA1A CACNA1C CALM3 CALR CAMK2A CAMK2B CANX CAPN1 CASP3 CASP6 CASP7 CASP8 CAV1 CBL CBLB CCNA1 CCNA2 CCNB1 CCNB2 CCND1 CCNE1 CCNE2 CCNH CCR7 CD14 CD4 CD44 CD63 CD9 CDC20 CDC25B CDC25C CDC27 CDC6 CDH1 CDK2 CDK4 CDK7 CDKN1B CDKN2C CFD CFL1 CFLAR CHMP2A COL1A1 CREB1 CREBBP CRK CRKL CSF2RB CSF3R CSNK1D CSNK1E CSNK1G3 CTBP1 CTNNB1 CUL1 CXCR4 CYBA DAB2 DAO DBF4 DCC DDB2 DLL4 DOCK1 DPYSL2 DUSP22 DVL2 E2F1 E2F3 EIF4EBP1 ELK1 EP300 EPB41L3 EPHA1 EPHB2 EPOR ERBB2 ETS2 F8 FADD FBP1 FBXO5 FBXW11 FER FGB FLNB FLT3 FOS FYN GAB2 GADD45B GHR GLI2 GNAI1 GNAZ GRAP2 GRIA1 GRIN1 GRK2 GSK3B HES1 HIF1A HMGCS2 HRAS HSPA8 IFNL2 IFNLR1 IKBKB IKBKG IL10RB IL12RB1 IL13 IL13RA2 IL2 IL21 IL2RB IL2RG IL7R IL9 ILK INSR INSRR IQGAP1 IRAK4 IRS1 ITGA5 JAK2 KRAS LCP2 LEF1 LIFR LNPEP LRP2 MAGI1 MAML1 MAML2 MAML3 MAP3K1 MAP3K13 MAP3K3 MAP3K4 MAPT MAX MCM2 MCM3 MCM6 MDM2 MEFV MS4A2 MYC MYH10 MYLK2 NCK1 NCSTN NF1 NFKB2 NFKBIB NOTCH1 NR4A1 NTRK2 NUMB PAK4 PARD6A PATJ PDCD1 PDGFRA PDGFRB PIAS1 PITX2 PKMYT1 PLCG1 PML POLR1C POLR3A POLR3D PPARD PPP1CA PPP1CB PPP2CA PPP2R1A PPP2R1B PPP3CB PRF1 PRKAA1 PRKAB2 PRKAR2A PRKCI PRKCZ PRL PRLR PSEN2 PTK2 PTPN11 PTPN6 RAB11FIP5 RAC2 RHOD RPS6KB1 SFN SMAD3 SMC1B SMC3 SMURF1 SOCS7 SOS1 STAG1 STAT6 TGFB1 TSC2 ULK2 WEE1 WWP1 YES1
Column: pcbi.1003814.s006.xls-TableS3bPredictionforInhibition-Table_S3_b_Predictions_for_inhibition
Caption: and 406 for inhibition. The results for all predictions are given in the Supplementary **Table S3**  Predictions for activation and inhibition.(XLS)  Click here for additional data file

Genes (233): ACACB ADRB2 ATP6V1B1 ATP6V1D ATP6V1E1 ATP6V1F ATP6V1G1 ATP6V1G3 BMPR2 BUB1B C2 CCNB1 CCNE1 CD9 CDC14A CDC16 CDC20 CDC25B CDK4 CDK6 CDK7 CDKN1A CDKN2C CFLAR CHEK1 CHRM3 CREBBP CSNK1G1 CTBP1 CTBP2 CTSB CUL1 CXCL6 DDB2 DUSP1 E2F1 E2F3 E2F5 EDNRA EHD2 EIF4E ELMO1 EP300 EPB41 EPHB1 FBXO5 FBXW11 FGFR1 FLNC FRS2 FYN FZR1 GHR GLI2 GP9 HES1 HRAS HSD17B4 HSP90AA1 HSPA4 HSPA8 IFNAR1 IFNL1 IFNL2 IFNLR1 IGF1R IGFBP3 IKBKB IL13RA2 IL21R IL4 IL4R IL5RA IL6ST IL7 IL9R IRAK1 IRS1 ITGA5 ITGB1 ITPKA ITPR1 JAG2 JAK2 LCK MAD2L1 MAGI1 MAP2K1 MAP2K4 MAP3K4 MAP3K5 MAP3K7 MAP4K1 MAPK14 MAPK8IP1 MCM2 MCM5 MCM7 MDM2 MMP9 MYC NCK1 NCOR2 NEDD4 NGFR NOS1 NOTCH1 NOTCH2 NOTCH3 NUMB PCK1 PDGFRB PEX5 PHKG1 PHYH PIAS1 PIAS2 PIK3R1 PIN1 PITX2 PKMYT1 PLAT PLCG1 PML POLR2E POLR3H POLR3K PPARA PPARD PPM1A PPP1CA PPP1CC PPP2CA PPP2CB PPP2R1B PPP2R5A PPP5C PRKAA2 PRKAB1 PRKAB2 PRKAR2A PRKCQ PRKCZ PRKDC PRLR PSEN2 PTGIR PTPN11 PTPN6 PTPRC PYGM RAD21 RASA1 RASSF5 RB1 RBL2 RBX1 RGS3 RHEB RHOD RIPK1 RIPK3 ROCK2 RPS6KA3 RPS6KA6 RPS6KB1 RRM2 RXRG RYR2 SERPINE1 SFN SH2B1 SIAH1 SIRPA SKP2 SLC8A2 SMAD1 SMAD3 SMAD4 SMAD7 SMC3 SMURF2 SOCS1 SOCS3 SOCS7 SOX17 SPRY4 SPTAN1 SRF STAG2 STAT1 STAT3 STAT5A STAT5B STAT6 STEAP3 STK36 STK4 SYK SYNJ1 TANK TAOK1 TBK1 TBL1X TCIRG1 TFDP2 TGFBR1 TGFBR2 THBS1 THY1 TIAM1 TIRAP TNFAIP3 TNFRSF10B TNFRSF11A TNFRSF1A TP53 TRIP10 TRIP6 TSC2 TUBB4B ULK1 VAV1 VAV2 WASF1 WEE1 YES1 YWHAE YWHAG YWHAH YWHAQ ZAP70 ZFYVE9
Column: pcbi.1003814.s006.xls-TableS3bPredictionforInhibition-Unnamed_1
Caption: and 406 for inhibition. The results for all predictions are given in the Supplementary **Table S3**  Predictions for activation and inhibition.(XLS)  Click here for additional data file

Paper: PMC4178005
